Paper: PMC9767736
Gene lists read by software from the paper's tables and supplementary files (Rummagene). Names were converted to human gene symbols, whatever the organism studied; row order is not kept.

Column: ECAM2022-6987677.pdf-7-Unnamed_0
Genes (14): AKT1 APP AR ATM BRCA1 CTNNB1 ESR1 JUN MAPK1 MDM2 MTOR PARP1 STAT3 TP53
